Paper: PMC11341388
Source: Rummagene, which extracts columns of genes from supplementary tables. Genes are given as human symbols even where the study used another organism, and not in the table's order.

Column: fcvm-11-1414089.nxml-Table_1-Gene
Genes (20): AGRN, AQP1, CXCL1, DMTN, H2BC17, KIAA0319, LCN8, MX1, NSUN7, RAP1GAP, RXFP2, SIRAL2, SLC4A1, SLC6A8, SPACA6, SPTB, TNFRSF12A, TUBB2A, VSIG4, XKR3

Column: fcvm-11-1414089.nxml-Table_2-Gene
Genes (19): BCAS4, C2orf92, ECHDC3, FKBP5, FPR2, IL18R1, IL18RAP, IL1R2, IL32, KCNG1, LCN8, LYPD3, NAA80, NPIPB15, PFKFB2, RTN4R, SIPA1L2, SLC1A3, SOCS3
